Paper: PMC5732775
Source: Rummagene, which extracts columns of genes from supplementary tables. Genes are given as human symbols even where the study used another organism, and not in the table's order.

Column: oncotarget-08-103900.nxml--Unnamed_1
Caption: CRC cells. Quantitative-PCR (qPCR) analysis demonstrated that forced expression of hGH in DLD-1 and Caco**2**  qPCR analysis of the effect of forced expression of hGH on expression of genes involved in EMT and metastatic progression of CRC cellsGeneCDH1OCLNCTNNA1CTNNB1CTNND1TWIST1VIMFN1CDH2SNAI1SNAI2IGF-1ZEB1ZEB2METMMP2MMP9MTA1MTA2NME1PLAUPLAUR
Genes (21): SNAI2 FN1 ZEB2 PLAU OCLN CTNNA1 MTA2 MMP9 SNAI1 ZEB1 CDH1 MTA1 CDH2 VIM NME1 CTNND1 MMP2 TWIST1 CTNNB1 MET PLAUR

Column: oncotarget-08-103900-s002.docx-0-Gene
Caption: respective control cells, and the sequences of the oligonucleotide primers used are provided in **Supplementary Table 1**
Genes (39): TWIST1 FN1 PLAU SALL4 HPRT1 ZEB2 KLF4 MMP9 CDH1 CTNND2 SNAI1 FOXC2 CDH2 PLAUR NME1 ZEB1 ALDH1A1 WNT5B CD44 MMP2 GAPDH WNT5A MTA2 SNAI2 SOX2 BMI1 SRC POU5F1 CTNNB1 VIM CD24 NANOG LIN28A MTA1 OCLN MET EGFR CTNNA1 NCAM1
